Paper: PMC12703596
Gene lists read by software from the paper's tables and supplementary files (Rummagene). Names were converted to human gene symbols, whatever the organism studied; row order is not kept.

Column: AMS-21-5-206043-s1.xlsx-Supplementary_Table_SIX-Supplementary_Table_SIX_Meta-analysis_of_the_IVW_results_from_both_the_discovery_and_replication_cohort
Genes (8): PPOX, MLKL, XCL1, SPG7, GPR161, ADAMTS13, PSMB1, CLCN7
